Paper: PMC11365851
Source: Rummagene, which extracts columns of genes from supplementary tables. Genes are given as human symbols even where the study used another organism, and not in the table's order.

Column: 13318_2024_Article_910.nxml-Table_2-Gene_investigated
Genes (6): CYP2E1, GSTM1, GSTT1, HMOX1, NAT2, NOS2
